Paper: PMC13545917
Gene lists read by software from the paper's tables and supplementary files (Rummagene). Names were converted to human gene symbols, whatever the organism studied; row order is not kept.

Column: v1.xml-Table_1-Protein
Genes (5): TNFRSF1A, CNR1, CDK4, MMP7, MMP1
